Paper: PMC11781787
Source: Rummagene, which extracts columns of genes from supplementary tables. Genes are given as human symbols even where the study used another organism, and not in the table's order.

Column: nihms-2047936.nxml-TABLE_5-Regions
Genes (12): ARHGEF15, AURKB, BORCS6, CTC1, FKBP1B, KLRB1, NOVA2, OR8K5, SYTL3, TMEM107, VAMP2, WDCP

Column: NIHMS2047936-supplement-supplementary.docx-3-Gene
Genes (10): AK5, ARHGEF15, ATG5, BANK1, C1QL3, CTC1, CTNNA2, LHFPL6, LIMCH1, TMEM107
